Paper: PMC11755828
Gene lists read by software from the paper's tables and supplementary files (Rummagene). Names were converted to human gene symbols, whatever the organism studied; row order is not kept.

Column: 12967_2025_6115_MOESM1_ESM.xlsx-Sheet1-gene_name
Genes (116): ABHD2, ACAP2, ARHGEF12, ARSG, ASPH, ATP5F1C, ATP9B, ATXN10, BARD1, BLVRB, BRCA1, BRINP3, BROX, CACTIN, CCDC126, CCDC57, CCDC9, CCNY, CCT3, CLK1, COA1, CUL3, DCUN1D4, DEPDC1B, DNA2, ENGASE, EPHB4, EYA3, FAM185A, FANCD2, FASN, FCHO2, FKBP5, GALK2, GFM2, GRB10, HBS1L, HDDC2, IGF1R, IMMP2L, IQCE, IVD, KIF1B, KPNB1, KRABD5, LCMT1, LDLR, LONP1, LPAR3, LRBA, LRRC4C, LUZP2, MAN1A2, MAST3, MBTPS2, MCTP2, MDM2, MINDY3, MME, MORC3, NAALADL2, NCAM2, NEIL3, NHSL1, ORC4, P4HB, PAK2, PAN3, PICALM, PIF1, PLEKHM3, PPDPF, PPIB, PRKAR1B, PRKD1, PSEN1, PSMB1, PSMD4, RANBP17, RBM39, RBM41, RC3H1, RNF13, RYK, SCMH1, SEMA3C, SFXN1, SIN3A, SIPA1L3, SLC43A1, SMAD6, SMARCC1, SRCAP, STK39, STRN3, TBCD, TLK1, TMEM87A, TMPRSS2, TTBK2, TUBGCP3, UBA52, UBE2G1, UBE2R2, USP6NL, UTP18, UXS1, WDR20, XPNPEP3, XRN2, YAP1, ZC3H7B, ZDHHC7, ZMYND11, ZNF532, ZZEF1
